Paper: PMC8085901
Gene lists read by software from the paper's tables and supplementary files (Rummagene). Names were converted to human gene symbols, whatever the organism studied; row order is not kept.

Column: mmc1.docx-0-p3
Caption: Supplementary data 1
Genes (6): EXOSC1 EXOSC10 EXOSC2 EXOSC6 EXOSC8 EXOSC9
